Paper: PMC8100660
Source: Rummagene, which extracts columns of genes from supplementary tables. Genes are given as human symbols even where the study used another organism, and not in the table's order.

Column: Table_1.xlsx-GSE43458_diff-id
Caption: Click here for additional data file
Genes (774): CR2, CHI3L1, CEACAM1, ZBBX, B3GALNT1, GRAMD2A, CDC20, FLACC1, CHEK1, RHOJ, DLGAP5, MAOA, FUT8, NTNG1, HSD17B6, ARHGEF26, VIPR1, SLCO4C1, ADGRD1, ITGA8, C7, BRIP1, MRC1, CDH5, MAMDC2, PLEK2, RBMS3, SULT1C2, TMEM100, NPR3, MT1M, KCNN4, PRG4, HGD, TOX3, DNM3, CLDN18, ADAMTSL3, SACK1A, ANKRD22, H2BC8, TSPAN7, SYDE2, FCN3, TEK, FAM111B, MIF, DEPDC1, CIMIP1, CHIT1, IL33R, TYMS, TBX4, FAT4, ACVRL1, FAM162B, PBK, GALNT13, CSRNP1, CPB2, SMAD6, MYH10, DNAJB4, CASP12, TTLL7, NPR1, SFTPB, EYA4, EPB41L2, AGER, B3GNT3, DAPK2, SORBS1, PREX2, MSR1, NRN1, CYP4B1, WFDC2, LDLR, PROS1, SPAG6, C1QTNF7, FAM107A, THBD, FUT2, LYVE1, ITLN1, H4C15, FIBIN, TNS1, RAMP2, CD93, PLCE1, FERMT1, LGR4, HEY1, TACC1, CYYR1, TOP2A, CEACAM5, ST14, SLCO1A2, BCHE, TMEM232, TCF21, TIE1, DCN, PLEKHH2, PLAC8, AADAC, SCN1A, NDRG4, VWDE, ARHGAP6, SLC7A5, ARHGAP44, TMEM212, SOSTDC1, FDCSP, OR5P2, DNAH14, SHROOM4, FGF10, PPP4R4, FCRL5, PRC1, PTPRM, CYBRD1, FAM184A, TNS4, ADGRL2, CACNA2D2, ITGA11, XDH, ROBO2, A2M, AGR3, CD180, S100A8, GIMAP4, PLK1, P2RY14, SUSD2, GRK5, GKN2, CLIC5, SLC44A5, SERINC2, AGBL1, MMP13, RBP4, F11, VEPH1, EPB41L5, EPAS1, FABP4, PDLIM3, FAM13C, HSD17B13, ECT2, CENPE, ACSS3, ETV4, GBP4, PCDH15, AGTPBP1, ELAPOR2, COLEC10, ACOXL, SYCP2L, SYNE1, MMP12, FGFR2, EMP1, ID4, ANKRD29, STAC, LIN7A, SLCO2A1, CXCR1, CDKN3, ITM2A, FMO3, CTHRC1, MS4A8, SRPX, RRM2, SPOCK2, SASH1, HMGB3, PDE5A, ADGRL3, CGNL1, RAPGEF4, SLC50A1, CENPI, IL33, FBLN5, STXBP6, XRCC2, NDRG2, TGFBR2, EXO1, MUC21, DPYSL2, SCGB3A2, HMMR, STEAP1, AIM2, MYH11, CAV1, SPINK1, WASF3, PEAK1, ABCA8, SPARCL1, KCNT2, FHL1, OR5P3, SPRYD7, PGC, GPR146, ABLIM1, EPCAM, BDNF, SLC35F2, H4C14, ESYT3, STX11, DACH1, GPC3, S100P, SLC5A4, MME, HHIP, IQGAP3, AKT3, HABP2, KHDRBS2, PLSCR4, HIGD1B, CYP2B6, PDE1C, KLRF1, EML1, SAXO2, OGN, SLIT2, PHACTR1, SCGB1A1, PID1, TREM1, DUOX1, VSIG4, MS4A2, IL6, CEP55, NLRC4, SERTM1, TMTC1, PLPP2, CCDC141, MS4A1, LIFR, ANKRD1, NEIL3, C6, NECAB1, GIMAP8, GNG11, IL20RA, IL18RAP, APOBEC4, SULT1C4, MCEMP1, CDH3, OCIAD2, PDK1, IL7R, LRRN4, CYP4X1, DCC, FAXDC2, NCAPH, ART4, LGSN, BMPR2, CENPF, BMP6, CLEC1A, SFN, FGF14, TMPRSS11E, LDB2, ADAM28, CDH19, HBEGF, C4BPA, ABCG2, TBX3, ACKR4, HSPB8, FEZ1, S100A3, PLCB4, AGR2, TGFBR3, USP44, DSP, MMRN2, SLC2A1, RNF180, ERG, PAPSS2, ANO2, ADH1B, TNFRSF21, ANOS1, GDF15, LGALSL, RAMP3, LILRA5, GALNT7, CX3CR1, NOSTRIN, PPARG, SOCS2, WDR17, CLDN10, CHRDL1, FRAS1, SFTPD, SPTBN2, ANGPTL7, DOCK4, CES1, RSPH4A, LRRN3, CLEC3B, ASPM, AOX1, UPK3B, ICAM2, HECW2, BMPER, OLFML1, H2BC14, HBB, SPAG5, CPED1, HEG1, TFAP2A, CA4, OVCH1, DNAH12, AQP9, IQUB, ST6GALNAC5, MFAP4, ERBB4, TMT1A, CDO1, GCNT3, GPM6A, HPGD, CACNA2D3, TTN, SGCE, MMRN1, SEMA3B, CDHR3, MUC5B, RGS22, ID1, MFSD2A, ZNF385B, FPR2, GINS1, CASQ2, ACTG2, CDON, ACADL, HORMAD1, GIPC2, PPIL6, MEIS1, CCNB2, MUC16, ZFYVE9, CD79A, FGFBP2, TSPAN18, FAM216B, KL, SFTPC, PCDH12, H2AC15, PHLDB2, PCP4, CKS1B, MMP11, SESN1, S1PR1, COL1A1, ABCA3, FZD4, OTULINL, TCP11L2, EFEMP1, SPTBN1, RXFP1, MMP7, COL6A6, KIT, IGSF10, ANGPT1, HS6ST2, ADAM12, CCDC68, CFB, WDR49, SLC2A12, STARD13, JAM3, GPX2, COL10A1, MROH9, TLL1, DISP1, GYPE, PLLP, CDH13, GRIA1, AKAP12, AGTR2, BUB1, SNX25, NCAPG, GIMAP7, RANBP3L, TMEM47, S100A12, MATN3, VGLL3, STARD8, CDC6, PCYOX1, CAB39L, GLIPR2, LRRC36, ADAMTS1, MXRA5, AKR1B10, PGM5, LRRC49, KIF26B, RGCC, NXF3, KRT4, CAVIN1, ADGRL4, UBE2T, FOXM1, KDELR3, ST6GALNAC3, RUNX1T1, RRAS, PCLAF, GJB2, PCOLCE2, C8B, CXCL13, GPA33, SEMA3D, CTNNAL1, EZH2, TNNC1, FERMT2, PRKG2, TBX5, HLF, AMOTL1, PLA2G1B, MELK, GPX3, ADGRF5, AQP1, ADGRE1, RP1, NDNF, TIMP3, HOXA5, GJA5, C1orf87, ROBO4, H2BC7, AFAP1L1, NCALD, ANXA3, THBS2, CDCA7, ECRG4, CNTN4, CCNB1, LAD1, IGF2BP3, SLC1A1, IGH, ADGRF1, SVEP1, TCN1, COMP, ANLN, LGI3, PDZD2, CAV2, GLB1L3, CABCOCO1, LPL, ADRA1A, ZBTB16, CD24, SMAD9, TSPAN12, SEMA6D, CDC45, CP, FOS, KLF4, SLC5A9, FAT3, MSRB3, PRKG1, TNR, TTK, GUCY1A2, LRRC32, PTPRB, NQO1, LCN2, IL37, ENTREP1, COL3A1, GSTM5, IL3RA, ARHGAP31, CHI3L2, FAM167A, FILIP1, ADGRE3, MYBL2, CHST9, LAMP3, SNTN, TMOD1, CCNA2, KIF11, CCBE1, GALNT18, PIP5K1B, WIF1, CD36, MARCO, FMO2, FLRT3, NUF2, LRCH2, PLCL1, NPNT, WFS1, AK4, DMBT1, PDE8B, PROM2, MGAM, CALCRL, GLDN, BMP5, PPARGC1A, DUSP1, PALMD, PECAM1, TRHDE, ROPN1L, SGPP2, ABCA10, PEBP4, LAMA3, SLC19A3, FLI1, IL5RA, PYCR1, PLA2G7, SLIT3, PLAU, C1orf198, FRMD3, SPP1, CCL19, PLCXD3, INPP5A, LIMCH1, CKAP2L, KLRD1, DPT, SLC15A2, CNTN6, OLFM4, NECTIN4, CAVIN2, KDR, ST8SIA6, GPD1, PKHD1L1, FGD5, COL6A5, MYCT1, BCL2L15, CFL2, SEMA5A, COL11A1, PLA2G4F, SLC6A4, SLC28A3, HMGCLL1, FYB2, KIF4A, ABCA6, CRYAB, CHRNA5, SLPI, BTNL9, MYOC, MUC15, FAR2, GPM6B, CXCL2, CPA3, ABCC9, SEMA6A, PTPN21, CEMIP, H2BC9, NEXN, SCN7A, H3C11, MAP2, TMPRSS4, F8, MUC13, ATP10B, ADH1C, AGTR1, TPPP3, GOLM1, ADGRB3, SCEL, EMCN, ABCA9, ITLN2, GLB1L2, NEDD4L, PPBP, C10orf67, PPP1R15A, C14orf132, SULF1, HNF4G, GIMAP6, CYP24A1, ITIH5, MKI67, AFF3, SMPDL3B, ANGPTL1, NCKAP5, KIF20A, CA2, PRICKLE2, RNF144B, FREM2, FAP, RNF128, AQP4, SLCO1B3, FHL5, PDK4, JCAD, LRP2, ASPA, NTN4, CFAP43, STIL, SLC7A11, TPX2, CRABP2, ADARB1, DENND3, H3C2, ST6GALNAC2, SLC39A8, ARRB1, PSAT1, RTKN2, FOSB, TDO2, ADGRG6, TMEM204, SBSPON, EDN1, DES, KIF14, RPL39L, EGLN3, GPC5, ABCA12, MMP9, P3H2, ABI3BP, MMP1, LHFPL6, VSIG1, RALGPS2, EMP2, CYP4Z1, CD5L, CLEC14A, CAT, DENND2C, FLT1, SH2D1B, ABCC3, KCNJ15, SELENOP, CST1, RGS9, EDNRB, LRRK2, SYNPO2, ARHGAP29, VWF, CFAP47, ENKUR, STARD9, FBXO32, HACD4, WWC2, IL18R1, OTUD1, STK32A, OVCH2, SEMA3E, UNC13B, RAB11FIP1, TIMP1, NEBL, KPNA2, SELP, SGO1, MS4A15, RERG, SELE, ADH1A, JAM2, GREM1, MAOB, CRTAC1, GSDMC, ARHGEF6, OLR1, RNF182, ADAMDEC1, NEDD9, GHR

Column: Table_1.xlsx-GEO_turquoise_gene-PRKCZ
Caption: Click here for additional data file
Genes (1183): RYR2, ACAD8, C1QTNF7, CPED1, ARHGEF26, KHDRBS2, GUCY1A2, SH3D19, DNM3, NOSTRIN, PTGFR, ACKR4, PTPRD, GJB2, LIN7A, JAM3, PID1, AKAP12, DOCK4, HS6ST2, ACTG2, GYPC, ZNF385B, SLC6A4, PLCL1, PCDH12, PTPRM, RAPGEF4, ST6GALNAC3, TMEM184A, GOLM1, RASGEF1A, RAB23, GABARAPL1, ANGPTL7, RAMP3, ART4, ARHGEF3, PKIA, AGTR2, GPD1L, GPM6B, ERG, RASSF8, FAM13C, ESYT3, CAB39L, PHLDB2, FAM162B, MSRB3, TSHZ3, AGTR1, SLC27A6, ATF3, NTNG1, PABIR1, SYNC, PRKG1, NRG3, STARD4, THRB, TMEM243, RNF125, ALKAL2, LPL, SYNM, ABCG2, GPC5, SEC14L1, SGCE, PROM2, PLK3, GAS6, FLI1, RRAS, TAMALIN, CPQ, EPAS1, CC2D2B, NHSL1, TLCD1, PKDCC, RHOQ, CDC14A, ABCA9, FOXF1, LGI3, DDIT4L, FYN, JPH1, UBL3, LBH, GATA2, RAMP2, HMGA1, RFTN2, DNAH14, GPT2, SERPING1, HNF4G, PPP1R15A, ZFYVE9, HDGFL3, POPDC1, RGS18, SERTM1, KDR, LRP1, ITPRID2, C14orf132, PRKCE, SFN, NEDD4L, TMOD1, ABLIM1, IL7R, EIF4EBP1, RNF182, SLC5A4, EPB41L5, ITGA8, CD101, RXFP1, LAD1, LYPD3, JAM2, FZD4, CYYR1, CEP85L, GRK5, EBF1, SORBS1, KANSL1L, AP1G2, PHACTR1, GHR, AARD, DOK6, JPT2, JUND, CYB5A, RDX, PER1, GIMAP8, PGM2L1, FRY, ITGA5, EYA4, SLCO2A1, ADAM32, PTGES, PTPN21, SLC19A3, COL4A3, PRELP, LMCD1, LRRN3, ADGRL2, MME, SESN1, B3GALNT1, FIG4, TRPV2, CYRIA, GPX3, CLDN18, ABCC3, PLA2G1B, TEK, NEK7, MS4A15, UACA, SPRYD7, DST, MFAP3L, ADRB1, RILPL2, ENTREP1, KL, ZNF107, TSPAN13, SEMA3E, VWDE, SPN, COL6A6, PTN, OGN, FAM184A, ABCA6, BMP2, ADAMTSL3, ABCA12, HAS2, FLT4, SMAD6, ANKRD44, PGM5, COL6A5, SBDS, SLC30A4, PIP5K1B, ABI3BP, NAALAD2, KRTCAP3, TGFBR3, LURAP1L, PABPC1L, PDLIM1, PEBP4, UST, PLAC8, EPB41L2, TCF21, SGPP2, EGR1, RUNX1T1, DISP1, LRP2, SPRY2, TM4SF18, DKK3, STARD8, GPD1, GMPR, P2RY14, KCNJ8, PLN, PLCB4, CLEC14A, PPP2R5A, QKI, TMEM62, PARVA, OLFML1, BDH1, HEY2, FGFBP2, ICAM2, PCDH9, STX11, GIMAP4, ANXA3, EDN1, DLL4, ADH1B, C1orf198, ACSS3, MELTF, NXPE3, TMC4, LRRN4, FPR2, MYO1B, SMCO3, PIAS3, ADAMTS1, SHANK3, GPA33, GNG11, DEPP1, PODNL1, CNTLN, PLPP3, FHL5, UNC13B, ID3, NR3C1, LONRF1, PHLPP2, TACC1, ASPA, NAV3, ATIC, RAB8B, EGFL6, SERINC2, OTULINL, SCAI, GFRA2, HACD4, TXNDC17, RGS5, LAMA3, TIE1, USP44, CSRNP1, HIGD1B, PCDHB15, MB, JUN, PEAK1, GOLGA7B, MICU3, TTLL7, EFEMP1, ODAM, SEC22C, CCN2, LRRK2, VIPR1, LGR4, GNAQ, CD34, RNF122, BMPR2, TMEM88, LDLR, NBEAL1, TMEM245, FBLN5, TBX4, MFAP4, MMP28, MATN3, ABLIM3, DUSP1, CHPF, FLRT3, DHCR24, NR4A1, ENPP2, TSKU, NECAB1, PXDC1, IFT57, LYVE1, BARX1, HACD1, CST2, IL18R1, DCC, HHIPL2, MINDY2, OVCH1, CCL23, SOX5, ADPRH, PDLIM4, RBP4, SEPTIN10, GGCT, TLL1, UBASH3B, ZDHHC9, SCEL, PC, PTGIS, RAB11FIP1, ZFP36, SLC25A25, SNX25, FAT3, NHS, PDGFRA, RGS9, ADARB1, RTKN2, CDH13, FUT8, DPYSL2, PRKCQ, SALL4, TFAP2A, NXF3, ADHFE1, MDK, ZBED2, ETV1, BCL6B, CD52, AKAP7, ADIPOR2, BCL9, MYH11, CASQ2, PAK1, PMM1, PLA2G4C, CACNA2D3, BCHE, FLT1, ATP2B4, PRICKLE1, MYADM, ZNF597, DACH1, ETS2, PPFIBP1, AGER, KCNT2, FERMT1, ZNF660, DENND3, LIMD1, CAV1, SSPN, HBD, GADD45B, SLC1A4, HYAL1, LRRFIP1, PLEKHA6, CTTNBP2, BMP6, WNT2B, SLC5A9, NR5A2, SAMD5, SECISBP2L, PDGFB, MAP3K8, TIMP3, AGBL1, ADGRL4, WIF1, FLRT2, ADTRP, CES1, ANO2, SDC1, CCDC3, DENND2A, ZNF366, DCDC2, UCK2, CXCR2, APOLD1, HSPB6, ARHGAP29, AK4, ABCA10, SPP1, FEZ1, MEIS1, NDRG2, LSAMP, CDH6, BST1, FGFR2, NEXN, CDH19, BAALC, CP, CAVIN1, HPGDS, CYSTM1, ADCY4, TCP11L2, PFKP, RGN, A2M, PLA1A, PLXNB3, PLA2G4F, MRPS23, TRAK2, WNT2, MEOX2, LRP2BP, MYLIP, SVEP1, SOCS3, HFM1, REP15, LAYN, PALMD, MAL, CDON, UQCC2, ABHD6, MYL9, FAM107A, PCDH15, FSTL3, PHEX, SPTBN2, TNFRSF21, PAPSS2, WASF3, GRIA1, ADGRE3, PLXNA3, CRIM1, AKT3, ANO6, ABCA8, CASS4, CCRL2, GRAMD2A, TNNC1, APBB2, ANKRD22, FAM167A, PRKCH, CXCL2, METTL24, SLC28A3, PTCH1, LNX2, SYDE2, CRYAB, NUP210, NQO1, SPRING1, CRTAC1, SPDEF, WNT7A, PROS1, GAB1, SLC1A1, NFKBIA, TMPRSS4, ELMO1, RHOV, GLB1L2, FCN1, CDO1, BTG2, CNTN4, ARHGEF6, EFEMP2, LIFR, SHROOM4, KCNN4, ATP8A1, LIPN, SORD, PDE5A, SEMA3D, LRRTM4, DENND4A, ITLN2, SBSPON, PDE8B, NTRK2, KLF6, PRRG1, EML1, TMEM47, ADGRB3, JAML, SIX4, SLC35F2, FREM2, PTGER4, SGIP1, ST14, ZC3H12C, HIF3A, PAQR5, ABCB1, SELE, CFL2, FGD4, PYCR1, H1-0, ELAPOR2, SCUBE1, SPART, PLSCR4, CDKN2A, DKK2, GPR37, ROBO2, ADRA1A, SPINT2, MIF, CYP39A1, SCD5, SPTBN1, BMPER, RADX, FGFR1, AHNAK, TGFBR2, FRAS1, CHRDL1, GYPE, MCC, GALNT13, SGCB, ZNF521, NEO1, ACOXL, LIMK1, PLAU, PLEKHA7, CYP24A1, NPR3, AGPAT4, PRICKLE2, PLLP, MMRN1, PPARGC1A, CX3CR1, TUBA1A, CCN1, HDC, ROBO4, NRG1, PLPP2, IL33, MARCO, MUSK, ADGRL3, ARRDC2, RHOJ, SLIT2, ERBB4, EEF1A2, TMOD3, CNKSR2, RERG, LRRC36, ANOS1, SLC26A2, IL33R, BZW2, HGF, CACNA2D1, GJA5, PPP4R4, LRRC32, RELN, TCF4, CA2, MCAM, FCN3, ARHGAP44, MAMDC2, PRF1, SFTPD, CDH3, NRXN3, PPP2CB, WWTR1, ADAMTS9, LILRA1, HTR3A, F11, GIMAP6, PRKG2, NPR1, NID1, ATOH8, STYK1, KCNK3, COBL, BTN3A2, ADAMTS8, PDE3B, KDELR3, N4BP2L1, SLC14A1, ANKRD1, AOX1, CHPT1, SRPX, VWF, EPHX3, MMRN2, ADH1A, ARMCX1, PRXL2C, LILRA2, ST6GALNAC5, GRAP, PLEKHG1, SEMA5A, EGLN3, BTN3A1, PDE1C, HBB, ANKRD29, PHACTR2, CCBE1, CEMIP2, SIRPB1, MSI2, GPC3, LMO7, SLC15A2, RFLNB, TPK1, KLF4, ALG3, NDST1, CLDN3, HPS5, CYP4B1, GPM6A, KLRF1, ABCB6, GJC1, NTN4, SNCA, CCDC141, PCDH18, GNG2, FABP4, PODXL, STOM, FER, TXN, CDKL5, ANK2, JDP2, ZBTB16, GPR146, ITM2A, STARD13, RXRG, TSC22D3, KLF9, ANXA6, MMP19, MPDZ, ZNF677, LYPD1, TNS1, CPB2, VEPH1, FRMD4B, ZFPM2, PDGFA, RAPGEF5, CDCA7, EMP2, SLC25A20, IQCN, CAVIN2, GSTM5, CGNL1, CNN1, PIEZO2, FGF2, ANGPTL1, EFNB2, ARAP2, PTPRG, UPK3B, CAT, PLEK2, DENND2C, HEG1, MANEAL, CAMK2N1, XDH, DIAPH2, DAPK2, ARHGAP6, KLHDC1, TJP2, EFR3B, PTGFRN, HMGB3, SULT1C4, PCYOX1, MB21D2, CFD, FHL1, IL1R1, PKHD1L1, SOSTDC1, NEGR1, RETREG1, RALGPS2, KRTCAP2, QDPR, GAD1, AFAP1L1, FEZF1, FUT2, P2RY6, BARX2, NEK3, LY6K, HSPB8, KATNAL1, KLHL4, SYT11, FAT4, SLIT3, SCG5, CRABP2, SGCD, HMGCLL1, PODXL2, TBC1D2, PAMR1, CYBRD1, FREM1, ARHGAP31, CTNNAL1, FRMD5, MYOC, ANO9, PCOLCE2, ALOX5, LILRA5, NRN1, IGIP, EDIL3, GFUS, PGC, MGAM, SEMA6A, THSD1, HMCN1, RGCC, MMP9, CNTN6, CLCN4, ADGRE5, SYNPO2, OVCH2, CA5B, SH2D1B, FUT3, CALHM5, PLCE1, FOS, DDR2, EFNA4, SLC50A1, HHIP, CIT, CASP12, EDNRB, PDZD2, GBP4, IL3RA, CLIC5, ID1, RECK, FAM3C, ARL13B, THBD, EIF4E3, KHDC4, LSR, CACNA2D2, C8B, FAXDC2, UTRN, SLC5A3, GSDMC, SYNE1, AFF3, AQP1, JCAD, MYH10, PRKD1, FGF11, NECTIN4, EPHB2, KRT4, EGR2, ESRP1, SELP, ZNF423, TMT1B, SH3BP5, TBX3, B3GNT6, GALNT7, CD93, CFB, DUOX1, PMP22, PTGDR, ARHGEF10, BTN3A3, TLE4, FMO3, FBLN1, SPARCL1, CCDC69, SCGB3A2, CLEC3B, TTYH3, TBX5, MS4A2, NET1, GIMAP2, CYP4Z1, ZNF106, GALNT18, MAOB, VGLL3, TSPAN18, SSBP2, ACACB, ETS1, SRPK1, APOL3, GLDN, S100A3, AMOTL1, PEAR1, KLRD1, SEMA3B, KAT2B, PIK3R1, FGFR4, STX2, ARHGAP18, PDE7B, MGP, GRHL2, EMP1, LTBP4, TMTC1, ITIH5, CRY1, FFAR4, MYRF, FRMD3, PLEKHH2, TSPAN2, PCDH17, SNRK, IGSF10, ZNF763, MAGI3, AKAP5, RGS17, STX1A, STEAP3, IL6, HECW2, SMAD9, ZNF331, KCNIP1, SLC40A1, TRHDE, TMEM140, NPNT, RANBP3L, LAMA2, INAVA, CPA3, CHN1, ABCC9, SPOCK2, KIF13A, NCAM2, SFTPC, RGS13, OR5P2, SASH1, CD36, MYCT1, HEY1, NEDD9, BAIAP2L1, BMX, DIPK2A, XPR1, OCIAD2, CARD6, TRAF4, LAMP3, P3H2, COLEC10, TNFSF10, RBMS2, ALDH18A1, RNF152, STAC, NOS1, PDZRN3, STK39, CELF2, SCN7A, SLC25A10, LIMCH1, SLC9B1, SLC2A1, KIAA0040, SATB1, TSPAN12, NDNF, IL6ST, KCNQ3, SYCP2L, FGF10, ADGRE1, TMOD2, IL18RAP, PRDM5, MCOLN3, NCALD, ABHD11, TNR, SLC44A2, PECAM1, HOXA2, NEBL, AK1, LHFPL6, DUOXA1, C10orf67, ADGRG6, TTN, CSRP1, PLPPR4, PRG4, AFF2, SCNN1G, MMP13, ECM2, PREX2, CBLC, NAP1L3, ACADL, OR5P3, ADAM28, CD83, FOXQ1, NLRC4, FBXO32, PDLIM3, ACVRL1, CDH5, RBMS3, ZP3, ZEB2, SLFN11, SGCG, KLF10, C1orf115, TJP1, F8, ACP6, TMT1A, IGFBP7, NDRG4, WWC2, DIPK2B, INPP5A, WFS1, SOCS2, ANGPT1, ACKR1, ARHGAP40, MFSD2A, RNF144B, MEIS2, SGMS2, B3GNT3, STARD9, ETV4, FAS, SEMA4B, SCN1A, STRA6, FAM180A, CAV2, ALDH1A1, ALDH2, ST8SIA6, GKN2, RNF43, GPI, MYLK, DNASE1L3, HSD17B6, IRAK1BP1, LGALSL, PTPRB, SULT1A2, REEP1, IL20RA, ADRB2, ADAM8, ARRB1, DES, MYOCD, HOXA5, MAP7D3, ADH1C, PLA2G5, LAMA4, S1PR1, PDK4, FGD5, TMEM204, PRR5L, FMO2, TSPAN7, CCDC102B, EMCN, FOSB, TAPT1, ENO1, EVI5, ZEB1, TMEM100, C7, LMOD1, AADAC, DNAJB4, PPBP, SACK1A, ABCA3, RBP2, ARHGAP28, WFDC2, PGAP1, GCSAML, ITPRIP, ROR1, LDB2, EOGT, BNC2, SEC14L4, RNF128, SEMA6D, BMP5, GIMAP7, CLEC1A, GALE, PLCXD3, CTDSPL, CHI3L2, DOCK11, CD5L, CA4, RASSF2, DPT, NDUFS6, PPARG, WDR17, INPP1, SLC2A12, MCEMP1, CD244, GCNT4, SLC7A5, FGR, STXBP6, FAR2, KIF1C, SLCO1A2, B3GALT2, DGKE, GIPC2, PDPN, OTUD1, ARRDC4, NCKAP5, KCNAB1, CCDC68, MT1M, SEMA3G, TDRKH, PDIA4, CCND2, HBEGF, LRRC2, DMD, FIBIN, SORT1, ENG, BTNL9, FERMT2, MAOA, MICAL2, LARGE2, CALCRL, LRCH2, ZNF471, SMPDL3B, HSDL2, BDNF, TANC1, AGTPBP1, AQP4, PRPF3, PLEKHA1, FBP1, SLC39A8

Column: Table_1.xlsx-TCGA_blue_gene-RETREG1
Caption: Click here for additional data file
Genes (1151): GOLM1, SPTBN2, SCN7A, TLCD1, FCGR3B, CES1, ABCC3, TMEM245, PYCR1, GPM6A, STT3A, LIMK1, CYYR1, SH3D19, PABPC1, MTMR11, COX7A1, ALPP, CHRDL1, NECAB1, TINAGL1, DNAJC22, WNT3A, MAP4K2, GALNT7, LEMD1, MANEAL, PIK3R3, EGR1, GRK5, ARHGAP24, VLDLR, SULT1C4, KCNK3, CASQ2, RAB19, PIP5K1B, PLCE1, FERMT2, NDUFAF6, FABP5, BTG1, LTBP4, BNIP3, KCNK17, PAQR5, CANT1, OVOL1, IL33, MYADM, SLCO3A1, DUSP7, SACK1A, ETV1, MEX3A, STX1A, STARD13, ARHGAP31, IFNLR1, FRAS1, KANK4, RASIP1, LATS2, ARHGEF26, WNT3, E2F5, EPHA10, EHD2, VSIG10, COBL, RDX, TMEM62, IGSF10, CRIM1, CXCR1, ITGA1, LPCAT3, PLAGL1, PID1, CLCF1, EPB41L5, PALM, WFDC12, SEC24D, FUT3, PARD3B, AFF3, SYNM, TGFB2, CD36, NOTCH1, SPAG4, CPED1, APBB2, EMID1, CAVIN1, TNXB, DNAAF9, EFNA5, SPTBN1, ENG, CBFA2T3, DOK7, KRT15, KCNT2, CASS4, RERG, AOC3, PCOLCE2, NFYA, HSPB6, LRRFIP1, SERINC1, SERTM1, THSD4, LBH, ARHGAP18, GPC3, HINT3, FILIP1, UNC5CL, ANXA8L1, SLC1A4, ALKAL2, FHDC1, P2RY1, GJC2, F10, NEK6, ETV6, PKDCC, BMPER, WNT7A, CSF3R, ZBTB16, RCAN1, SFTPC, TIGD1, ETV4, A2M, CD93, PHACTR1, PRKCE, TNFRSF21, KCTD15, BCL6B, XPR1, TAF1D, MIOX, SAMD5, GTF2IRD1, ACP6, SLC29A4, SPP1, ARHGEF40, HDAC1, ANGPTL1, ZDHHC13, BMP6, HECW2, LHFPL6, PAPSS2, STARD8, DNASE2B, HOXA4, C14orf132, PCYOX1, TSPAN18, CP, LAMA3, FMO2, MYO1B, OCIAD2, ARHGAP6, ZNF106, COL13A1, TAL1, EID1, HMGB3, FZD4, KLRG2, SEC14L1, CRABP2, PDGFB, ZDHHC3, SLCO4C1, CSRP1, NPR2, CLEC3B, MTMR10, RSPO2, DES, S100A3, SCUBE1, TMEM79, HIGD1B, GPX3, FAT4, LAMC3, RNF212, FOXN3, SOX17, RILPL2, NR4A2, TOX2, WDR45B, PEAK1, EMP1, NECTIN1, CLDN5, GIMAP8, CRYAB, RIN2, BMPR2, SMKR1, ARAP1, CABLES2, ST14, GPRC5D, FFAR4, PLAC9, AGTR1, GPM6B, MYO1C, EDNRB, CCNO, IRAK1, EIF4E3, CCDC69, EMCN, ABLIM3, FLT4, FOXO1, PPBP, NFATC1, ADAMTSL3, MAPRE2, PTPN21, ZNF217, MAPK4, WWC2, ITPRIP, SLC39A8, EFEMP1, MSX1, FGFBP2, KLF13, PECAM1, NARF, TGM1, NPNT, MAL, CDKN2B, CYP24A1, HYAL1, PTPRM, TOP6BL, NTN4, ALG8, ARAP3, MT1M, ADGRE1, FCN3, XAGE2, ADAM8, COL6A6, MSMO1, CDKN1C, HMCN1, SOX18, RETN, GALC, PDE2A, NIM1K, ACADL, TGFBR2, SPRYD7, JUND, F2RL3, COLGALT2, PRRG1, MB, LIFR, RADIL, ABCG2, AMOTL2, RGS17, SLC39A11, RAB11FIP1, PTH1R, CTNNAL1, LIMS2, ACE, TMEM106B, APOA1, ACSS3, FAXDC2, IL36R, INPP1, KLF2, SMAD9, LIN7A, LPL, IL6, NOS1, SCARF1, SYNGR3, B4GALNT4, ATF3, CA4, SOCS2, KLF10, CSRNP1, EEF1A2, NRN1, MME, NXF3, FAM107A, ATP1B2, SREBF2, EMP2, EFNA4, FAM171A1, MFAP3L, LRRC32, BCL2L15, GSTM5, FOLR3, SNCA, LAMP3, PITPNM2, TMEM64, TJP1, KHDRBS2, MVB12B, HYAL2, NGEF, TMCC3, C8B, C6orf141, CAT, SCARA5, GLDN, STXBP6, NECTIN4, CD2AP, GADD45B, KL, TPBG, PRG4, PHLDB2, PCSK9, SLC19A1, IL34, ABI3BP, SLC39A10, MOCS1, RASGEF1A, PODXL, CGREF1, ROR1, CCDC28B, SESN1, NKD2, FAXC, FGFR4, CPB2, TBX3, HORMAD1, ITLN2, TMPRSS4, PLPP2, ADM2, PPP2CB, NES, AFAP1L1, WNT9A, UAP1, ACKR4, CRTAC1, RNF128, UPK3B, PTGES, PPP1R14A, TIE1, GIPC3, FAM167B, ZFP36, CYP51A1, CASKIN2, KDELR2, CORO2B, MS4A15, PHACTR2, SH3BP5, NFIL3, RIPOR1, MAMDC2, KLB, PRKG2, TMEM45B, PLA2G4E, ABHD6, TMEM74B, BARX2, HRCT1, RCC1, LMO2, C1QTNF7, PRX, GATA2, STK32A, PPM1F, ARL15, SCG5, KRT4, JCAD, PALD1, DNAJB4, ID4, SOX7, TNNC1, ELAPOR2, PC, TPSAB1, CCM2L, PAQR8, SLCO2A1, ICAM2, PCSK5, FAM53B, EGFL7, LURAP1L, RXRG, EFNA3, ABCC9, PDLIM2, ANXA8, PHKA1, CLDN18, TAMALIN, PPP1R15A, PLEKHG6, HDC, NR2F1, STX2, NEBL, CPNE7, PKIG, ARMCX1, GPIHBP1, TMEM204, AARD, AGTPBP1, SMIM10, WFDC1, ADGRL2, LYVE1, ETS2, NXPH3, COLEC12, KRT80, SLC19A3, SYP, SNRK, ZC4H2, ADH1B, PROM2, GPR4, ARHGEF10, PLEK2, HYOU1, F8, BCHE, TBX5, RAMP3, MSTO1, SORBS1, MCL1, SLC44A2, CCBE1, ZNF395, ARHGEF37, NPR1, ANKRD1, ADGRL4, PAK1, CDH1, HPS5, BMP2, RGS5, ACVRL1, HEYL, CDKN1A, MUC20, KIF1C, HOXA5, CDH6, CEACAM5, MAP3K8, DENND3, ALDH3B2, STK31, ARHGAP29, TUBB2A, VEPH1, PTPRH, TSPYL1, SCD5, MOV10, COL4A5, ITPRID2, KLRF1, DACH1, GAB1, EPN3, MAP7D2, SPNS2, SLC12A4, FXYD6, PLXNB3, C1orf115, TIPE3, PREX2, ADPRH, VWF, DPY19L1, CSF3, CTIF, PDZD2, SECISBP2L, SIX2, TCF21, TBX4, RGCC, TTLL7, TMEM177, CXCL2, KISS1R, HAS1, PDLIM1, MYRF, SRPK1, TMT1B, EEF1AKMT3, ALDH18A1, SEMA3B, SLC14A1, NDRG4, DAB2IP, RTN4RL2, SEC61A1, GPRIN2, GRHL1, GUCY1A2, ZNF138, PLPP3, HGF, PRKCH, POLR2H, PIK3R1, IL33R, TCEAL2, RASAL1, ANOS1, GGCT, NAP1L5, RHOV, MAP3K3, NR4A3, LCN2, NOS2, SFRP5, HACD1, GJA5, TMEM164, FZD5, PKNOX2, IGSF9, KPNA7, PKIA, SMAD6, ADTRP, SSTR1, JUNB, ST6GALNAC5, MDK, APLNR, PENK, SGK1, SOCS3, GNAZ, SLC51B, DYSF, NAA40, SBSPON, TFAP2C, AADAC, SELP, SYNPO, KIF26A, BET1, ID1, GALNT13, NFKBIA, SBDS, CFP, PI16, FAM217B, WFDC10B, CBLC, VSTM4, RAPGEF1, PDIA4, SOBP, RNF43, SOSTDC1, PIAS3, C11orf96, TDRKH, PCDH12, CNRIP1, RBP4, GFOD1, ST8SIA6, SYNDIG1L, TMOD1, TMEM178A, DKK2, AVL9, PROS1, ADRB2, ABTB2, OSBPL1A, MAFF, TMSB15A, LGI3, SORBS3, STAC, FAM114A1, CAV2, PPP1R14D, PLK2, PTN, SLC27A2, RASL12, FUT8, RASGRF1, VIPR1, IKBKE, PLCXD3, NFE2L3, PEAR1, DUSP1, EFCC1, SGPP2, FGD5, HIF3A, INKA2, DOCK6, RBP7, AMOTL1, OTUD1, KCTD12, WASF3, MT1A, CARD6, CD34, ADRB1, LGALSL, HEG1, TGFBR3, CCL23, KLF4, SRPK3, EXOC3L1, SIX1, RUSC2, JPH1, ACAA2, EPHA1, SNX22, NOL6, TOP1, APLN, USP44, FRY, HS6ST2, BCAS4, RNF144B, APH1B, CXCL3, BEND7, SLIT3, PTGFR, LEFTY2, P3H1, APOLD1, IQANK1, F11, ACY3, TSPAN12, STOM, JDP2, FOXRED1, NEO1, MYOZ1, IL3RA, THRB, HBEGF, TTC28, C2CD4A, IQSEC1, FAM110B, MYH10, CA9, NDRG2, APBB1, GDF10, SPOCK2, SHANK3, CHI3L2, NALF2, PRKCQ, TMEM88, FRMD4B, HLX, NR2F2, B3GNT2, FAM178B, CAV1, XDH, MYCT1, PAEP, INTS8, BMX, PTPRB, FAM90A1, AHNAK, NOTCH4, ABCB1, CPA3, TEK, EGFL6, FBN3, CYP26B1, ADRA2C, ZNF331, INKA1, ADAMTS8, FHL1, HBA2, RNF182, CTXND1, ADGRE3, LGR4, REEP1, KANK3, PCDH17, IHH, APCDD1, XKRX, CPOX, GALNT14, LEPR, CCDC50, LRRN3, ADAMTS1, PLEKHN1, ACAD8, CD101, SMAD7, LMTK1, FASTKD3, TMEM139, NPR3, HHIP, ZDHHC9, PALMD, EGR3, ECSCR, CHPT1, ANXA3, IL20RA, KCNJ8, XKR9, FAM167A, SMTNL2, CFL2, MINK1, CAMK2N1, ESAM, CLEC1A, BMP5, TUSC1, EPHB6, TWIST2, PRKD1, ERG, DCAF12, BAIAP2L1, CLDN11, SPARCL1, TSPAN7, RBMS3, CFB, OGN, LMCD1, MYH11, ZFP36L2, NDST1, CNOT11, SIX4, HSPA12B, THBD, QKI, GPC5, KANK2, CRMP1, JUN, SLC6A8, FAM43A, SUSD6, TRAP1, ITM2A, LDB2, JPT2, RNF183, GLB1L2, HSPB8, TSPAN9, CACNG4, AKAP13, FGF2, DIXDC1, CXCR2, CDH5, RANBP10, SUN2, RASSF9, MYO7A, EIF2AK1, LPGAT1, RTKN, FAM162B, ENTREP1, INAVA, KCNJ5, PNRC1, WNT11, FOSB, PITX1, ANKRD29, RHOJ, TINCR, CDC20B, CEACAM1, ZBTB47, CDC42EP2, GRIA1, GOLGA7B, LRRC36, SGCA, GALNT6, UMODL1, ITGA8, EPAS1, GIPC2, NHSL1, SCN4B, SEMA4B, GAD1, ABCA12, ALDH1A2, MAN1C1, DENND2A, ARHGAP23, GAS6, FUT2, CNTN6, ROBO4, PXDC1, C2, EOGT, ARHGEF15, RSPO1, GATA6, IER2, EFNB1, AGER, CDO1, RAMP2, SLC25A25, VASH1, ARNT2, AOX1, GJB2, TSPAN6, INSIG1, GABARAPL1, DEPTOR, SEMA6A, TOM1L1, FOXA1, PGM2L1, GPER1, JAM2, MS4A2, PDK4, SEMA5A, EPHX4, USP28, MGAT3, DOCK4, CA2, TMEM100, BCL2L2, AHNAK2, PDGFA, JADE1, ZMIZ1, WFDC3, PTGDS, APBA2, SYT12, ANGPT1, TFPI2, PGM5, ZNF239, ITLN1, SLFN13, CRTAP, PCP4, DEPP1, CTSG, CCDC68, SLC35F2, HTR3A, OLFML2A, SLC18A2, MCC, GPA33, BMP8B, THSD1, ITPKA, EDN1, NLN, MARVELD3, SEMA6D, MMRN1, BDNF, GSDMC, CYGB, SEMA3G, KDELR3, LSS, SLIT2, SRD5A1, SLC9A7, ZFYVE9, ADCY4, MCIDAS, VEGFD, KCNN4, ESPN, KCNQ3, RBMS2, LAD1, SCAMP5, ARC, CPT1A, TPSB2, LIPM, MYZAP, TPSD1, HBB, P2RY6, RAPGEF4, NAP1L2, LONRF1, PDE5A, EPCAM, EFR3B, COX4I2, GPD1, FBLN5, WWTR1, CADM3, SPRING1, GRAMD2B, FGF18, TJP2, FOXF2, FOXO6, FOXF1, ACKR1, TLN1, ANKS1A, LDLR, HSH2D, TRAF4, SLC1A1, TMEM35A, KLF9, SLC6A4, WDR86, MATN2, SLC12A7, RAB26, ENO2, HCAR2, NOP58, SPART, RNF122, CA3, SLC5A9, THNSL1, UACA, PHLDA2, HEY1, PRAG1, FHL5, FEZ1, P2RY14, TIGD2, MAGEH1, TBX2, WIF1, NDN, SH2D3C, CCNP, SORT1, NUP62CL, CADM1, SOWAHB, FEZF1, ERFE, ABCA8, SLC43A2, SLC41A2, GAB2, HNF4G, SRPX, ELMO1, SH3GL2, LYPD1, VMP1, COPG1, FRMD3, TENT5B, SELENOP, SCARA3, LHFPL3, NCKAP5, CD300LG, ID3, MCEMP1, RHBDL2, C7, TMT1A, AGTR2, EML1, KIAA0040, GJB6, KAT2B, ATIC, DLL4, TAS1R3, GNAQ, ABLIM1, S1PR1, CAB39L, NTRK2, PLA2G2A, HPCAL1, IQCN, FUT1, RGS16, STRA6, FABP4, DNASE1L3, ZDHHC2, TMEM63C, ENPP2, BTNL9, MMRN2, PGLYRP4, CLIC5, RAI2, RAVER2, RASSF3, P3H2, CCDC102B, SRD5A3, ANKRD22, NR4A1, RASGEF1B, SASH1, TACC1, STK39, KLF6, GRHL3, B3GNT3, FGFR2, CCL14, CYP27B1, MFAP4, SGCE, NKD1, RSPO4, CYS1, SELE, DMBX1, CAVIN2, NET1, TMTC1, PLA2G3, DBNDD1, TNS1, CLCN4, LRCH2, MAB21L4, RCN1, CLEC14A, CFD, WFS1, RFLNB, FXYD1, TNFRSF18, RTKN2, COL6A5, PIEZO2, AKAP12, DLL1, DNAJC12, INMT, EFNB2, MEIS1, FERMT1, MLC1, NOMO1, ITIH5, GNG11, TMEM165, HACD4, GJA4, STARD4, ADAMTS15, ABCG1, CALCRL, SIDT2

Column: Table_1.xlsx-overlapping_genes-Gene
Caption: Click here for additional data file
Genes (366): IL6, TBX4, STARD13, WIF1, VEPH1, P3H2, PLCE1, ACSS3, DNAJB4, AKAP12, PLPP2, PHLDB2, TMOD1, TNS1, SOSTDC1, TIE1, IL3RA, CES1, STARD8, TMEM204, FERMT2, ARHGAP29, RAB11FIP1, PDZD2, ITIH5, SELP, CP, ROBO4, LRCH2, PTPRM, ACKR4, PREX2, SOCS2, EDNRB, CHRDL1, CDH5, PEAK1, NECAB1, CCBE1, MYCT1, SRPX, TGFBR3, S100A3, PRKG2, ANKRD22, AFF3, HECW2, SPTBN2, ANKRD1, FHL1, HBB, CA4, XDH, GLDN, P2RY14, KDELR3, CA2, SPTBN1, SEMA6D, FAM167A, ABCC9, DACH1, ABCA12, CLIC5, CYP24A1, CFB, ITGA8, NTN4, LHFPL6, CLDN18, RAPGEF4, ADH1B, CLEC1A, ABCC3, PPBP, HNF4G, STXBP6, TGFBR2, WFS1, MMRN2, ABCA8, LRRC32, PROS1, NXF3, MME, SGPP2, SLIT2, AGER, ACVRL1, EDN1, KCNT2, ARHGAP6, PCYOX1, ITM2A, CCDC68, TMT1A, KRT4, EML1, SELE, CTNNAL1, LRRN3, JAM2, CALCRL, FAT4, CHI3L2, HBEGF, IL33R, HEY1, FRMD3, TEK, FGFBP2, CAV2, TBX3, S1PR1, COL6A6, MMRN1, CRABP2, SASH1, PTPRB, FHL5, DES, SACK1A, LGI3, FBLN5, GRIA1, KHDRBS2, FAM107A, FUT8, ANGPTL1, KLF4, CD36, TCF21, ENTREP1, SPOCK2, AGTPBP1, CAB39L, HEG1, TSPAN7, CASQ2, CXCL2, CRTAC1, CAV1, AMOTL1, NDRG4, GPM6A, ARHGAP31, SGCE, RTKN2, JCAD, FOSB, FAXDC2, ERG, GIPC2, FUT2, GPD1, HS6ST2, FMO2, SLCO2A1, FAM162B, HHIP, DENND3, SEMA6A, SORBS1, MYH10, NEBL, TACC1, TMPRSS4, OTUD1, HOXA5, AGTR2, BMP6, NRN1, PIP5K1B, SMAD9, WASF3, NECTIN4, ABCG2, FGD5, CLEC3B, LPL, CNTN6, LGR4, GNG11, AGTR1, MYH11, EMP1, GSDMC, KL, A2M, FEZ1, PYCR1, OCIAD2, DUSP1, MEIS1, CPA3, HSPB8, SLC6A4, TMEM100, ITLN2, ANGPT1, SEMA3B, PCOLCE2, NPNT, SLC1A1, RERG, EMCN, ARHGEF26, ANOS1, ABI3BP, GJB2, FRAS1, PAPSS2, PRG4, SLC35F2, BMP5, SESN1, SEMA5A, F11, F8, CPED1, FABP4, MCEMP1, B3GNT3, PGM5, NPR3, ZFYVE9, OGN, BMPER, TTLL7, CD93, TMTC1, TSPAN12, GPA33, LIFR, ICAM2, PROM2, ETV4, PCDH12, EPB41L5, UPK3B, TSPAN18, ADGRL4, LDB2, LAMP3, PDE5A, RBP4, GRK5, NCKAP5, RNF144B, SPP1, NDRG2, ST8SIA6, GPX3, GLB1L2, CAVIN1, ANKRD29, SLC39A8, BCHE, SMAD6, SCN7A, SLC19A3, USP44, ELAPOR2, C8B, LAMA3, KCNN4, CDO1, HACD4, MS4A15, CAVIN2, GIMAP8, HIGD1B, C1QTNF7, SPRYD7, BDNF, AOX1, EMP2, CRYAB, RAMP3, ADGRE1, VWF, RBMS3, LIN7A, PPP1R15A, GALNT13, FCN3, DOCK4, LYVE1, SBSPON, RNF128, IL20RA, SFTPC, AFAP1L1, LRRC36, MAMDC2, TNNC1, FZD4, CAT, CYYR1, C7, GPM6B, SLC5A9, ST6GALNAC5, ADGRE3, FGFR2, ZBTB16, SERTM1, LAD1, ACADL, FERMT1, PALMD, C14orf132, PLEK2, MT1M, COL6A5, BTNL9, IGSF10, RHOJ, ID1, ADAMTSL3, PTPN21, TBX5, VIPR1, EPAS1, GJA5, CLEC14A, ANXA3, PID1, CFL2, EFEMP1, RGCC, MS4A2, AADAC, MFAP4, PDK4, GUCY1A2, IL33, CPB2, THBD, GSTM5, ADAMTS1, GPC5, BMPR2, NPR1, GPC3, GALNT7, LGALSL, TNFRSF21, LDLR, RAMP2, ABLIM1, SULT1C4, ADGRL2, SLIT3, CSRNP1, ST14, PLCXD3, STAC, RNF182, PECAM1, KLRF1, PHACTR1, SPARCL1, GOLM1, HMGB3, WWC2

Column: Table_1.xlsx-cytoHubba_result-node_name
Caption: Click here for additional data file
Genes (306): FABP4, SOSTDC1, FUT8, SACK1A, PCYOX1, CLIC5, C1QTNF7, AKAP12, PTPRB, ITGA8, CYYR1, SOCS2, SPP1, STXBP6, AMOTL1, GNG11, GIMAP8, MME, CA2, PCOLCE2, ITLN2, HSPB8, CPB2, SMAD6, LYVE1, ACVRL1, CSRNP1, RNF128, GOLM1, C8B, ABCC3, ICAM2, RHOJ, CCDC68, MMRN1, MT1M, CAV1, GPD1, A2M, PDE5A, SELP, LGI3, FERMT1, TGFBR2, GJB2, ZBTB16, MCEMP1, GPM6B, CPA3, PLEK2, S100A3, EPAS1, CALCRL, GPA33, AGTPBP1, KDELR3, PID1, MYH11, STARD13, PROS1, GJA5, ST8SIA6, CYP24A1, CRTAC1, F8, RAPGEF4, PLCXD3, TNS1, FGFBP2, ZFYVE9, FOSB, TGFBR3, CAVIN2, DOCK4, IL20RA, TMEM204, GUCY1A2, PECAM1, TEK, CLEC1A, ACSS3, LDB2, HEG1, VWF, ARHGAP31, SELE, HECW2, EFEMP1, ADGRE1, CAT, ACADL, HOXA5, TNNC1, TMPRSS4, NPR3, TSPAN7, EDN1, FAM107A, TNFRSF21, SMAD9, CRYAB, ANKRD29, GSDMC, CES1, ETV4, SEMA6D, GRK5, BMP6, MS4A2, BCHE, CD93, P2RY14, CNTN6, CP, ANGPT1, AGER, IL33, IL33R, ANKRD1, F11, ARHGAP29, STARD8, HMGB3, CFB, GPX3, XDH, EMCN, S1PR1, FHL1, B3GNT3, MEIS1, CCBE1, SPTBN2, MAMDC2, CAVIN1, SCN7A, GSTM5, GPC3, WFS1, PDZD2, SGPP2, RAB11FIP1, LRRC32, ADGRL4, WWC2, LPL, FMO2, C7, SLC1A1, RBMS3, CD36, BMP5, NPNT, ANKRD22, FHL5, ITM2A, CXCL2, PRKG2, HBEGF, TBX5, RAMP3, DES, FCN3, ENTREP1, NEBL, ADAMTS1, COL6A6, SEMA6A, OGN, PHACTR1, SEMA5A, MMRN2, TCF21, CPED1, ADGRL2, EMP1, PREX2, HEY1, IGSF10, PLPP2, VIPR1, FAT4, LGR4, CAV2, NDRG4, SPARCL1, HACD4, IL6, PALMD, AADAC, LDLR, SEMA3B, ANGPTL1, IL3RA, EMP2, ANOS1, KCNN4, FAM162B, GIPC2, MYCT1, NECAB1, OCIAD2, ADH1B, PTPN21, PPP1R15A, CHRDL1, ST14, KLF4, EML1, KCNT2, RNF182, HHIP, NRN1, MFAP4, JAM2, P3H2, FUT2, LRCH2, PDK4, RNF144B, FGD5, CA4, MYH10, THBD, TBX3, DACH1, SPOCK2, UPK3B, HBB, GPC5, FRAS1, ROBO4, ARHGEF26, CLDN18, PYCR1, TIE1, FBLN5, LRRN3, RBP4, GRIA1, FERMT2, PPBP, SORBS1, SLIT3, AGTR1, SLIT2, PCDH12, SPTBN1, EDNRB, JCAD, PLCE1, CLEC3B, LAMP3, LAMA3, SRPX, NPR1, HS6ST2, MS4A15, NTN4, ABCC9, SBSPON, PIP5K1B, GPM6A, BMPER, PTPRM, SLC39A8, ABCA12, LIFR, GALNT7, SLCO2A1, RAMP2, ABCG2, BDNF, TSPAN12, BMPR2, CFL2, LHFPL6, ADAMTSL3, COL6A5, SFTPC, AOX1, FGFR2, CLEC14A, WIF1, KL, ABCA8, CDH5, ID1, AGTR2, TMEM100, SERTM1, TMT1A, ARHGAP6, ABI3BP, SASH1, ERG, DUSP1, TMOD1, PROM2, KLRF1, FZD4, SLC6A4, NCKAP5, CASQ2, ST6GALNAC5, CTNNAL1

Column: Table_1.xlsx-MCODE-module1
Caption: Click here for additional data file
Genes (35): SELE, HECW2, TEK, AGTR2, ZBTB16, CDH5, SPARCL1, RNF182, IL6, BMPR2, VIPR1, CXCL2, CP, SMAD9, ID1, BMP6, RNF144B, VWF, P2RY14, CAV1, GPC3, WFS1, S1PR1, CALCRL, SPP1, GNG11, PECAM1, SMAD6, SELP, EDN1, CHRDL1, GOLM1, ANGPT1, RAMP2, RAMP3

Column: Table_1.xlsx-MCODE-module2
Caption: Click here for additional data file
Genes (15): CALCRL, ID1, BMP6, S1PR1, SMAD6, P2RY14, CAV1, CXCL2, BMPR2, RAMP2, VIPR1, SMAD9, RAMP3, GNG11, AGTR2
